Gene lists read by software from the paper's tables and supplementary files (Rummagene). Names were converted to human gene symbols, whatever the organism studied; row order is not kept.

Genes (10): BDNF CAB39 CASP3 DAPK1 FOXO1 MAPK6 NOS3 PTPN1 SIRT1 XIAP
Column: 12929_2020_Article_658.nxml--Regulatory_gene_s
Caption: In addition to the transcriptional regulation by HIF-**1**  MicroRNAs involve in hypoxia-mediated human diseasesBDNFPDCD4Spry1SIRT1DAPK1NOS3PTP1BFOXO1XIAPEFNA3PTP1BHIF-3αCRDAct1MAPK6MO25CASP3

Paper: PMC7212687
